Paper: PMC6345028 (part 11 of 12)
Source: Rummagene, which extracts columns of genes from supplementary tables. Genes are given as human symbols even where the study used another organism, and not in the table's order.

Column: 13073_2019_615_MOESM5_ESM.xlsx-Cluster_10-Gene
Genes (2130): RGS10, CFAP91, GNG2, NR3C1, SHISA3, LAMC1, ISG15, SPINT2, PTMA, IMMT, RPL6, TEX9, CD63, MAT2A, KRI1, SEMA3A, PELO, PECR, ATP1B1, CCN1, CALM2, DSP, FLRT2, CNRIP1, CRABP2, RPL37, COX5B, ZEB2, UGT3A1, ALG3, CARMIL1, SH3BGRL, EBAG9, SH3PXD2A, GMPR2, MT-CYB, TPD52L1, AMOTL2, TPST1, SLC12A2, NAA38, BCDIN3D, HOXB3, GPRC5B, PHLDB1, TENT2, MAL, ZNF814, SPP1, ZYX, PPOX, FBXO34, COL1A1, NEXN, PLVAP, ACAT2, SLC25A6, ELMOD2, COG1, ANXA1, ASAH1, E2F3, ENG, MMAB, MEIS1, SUDS3, TYW5, NDUFA2, JAG1, NUDC, COL18A1, RACK1, RBFOX2, BORCS7, TRPM3, ATP6V0B, PCBD1, SUN1, TMED4, MIEF2, PM20D2, DNAJC19, MNS1, ASPH, RAB11FIP2, COL5A2, TCAF1, UTRN, LTAP1, RAD17, HPGD, RFX3, PRKCI, LSR, GUCY1A1, TMEM161A, TFPI2, RPN2, PRDX4, CTSK, SKIL, AZIN1, HOXB7, PTPN2, VCAM1, SULT1E1, UHMK1, VDAC1, CSPP1, PTBP3, ARFIP2, PCMTD2, MFSD8, VMA22, VHL, GCHFR, COX7B, CERS2, MBTD1, NDUFB10, ST6GALNAC3, IFT38, SETD6, ARMC7, SYNC, GPX1, ARIH2, MAP2K7, ZNF250, WTAP, CSTPP1, SLC44A4, SNCA, NARS2, PLGRKT, EIF1, TSLIG3B, MITF, TUBB2B, GADD45A, MINDY2, TBCC, SPOCK2, CCN2, CD2AP, DPP3, GLUL, CNOT4, FCGRT, ATP10D, PCCB, ISCA1, ETV4, RPS12, ANXA4, RPS19, YEATS4, CDC42SE2, XBP1, GLIS3, PCDH9, GUCY1B1, PFDN1, QRSL1, NPNT, MDH1, PKM, MIEF1, ARSL, HOOK2, NSMCE1, NDUFA3, TSHZ2, ATF6B, GMCL1, ANP32A, ZNF91, RDH10, DRAM2, SLC75A1, RNASET2, GNB4, SLC25A36, GALE, CTTNBP2NL, DEPTOR, MRPL49, PTPN14, UGT8, IGSF8, PSMA7, SLC22A5, COQ8A, TIMM21, IRS2, FHIT, DDIT4, CDH6, SLC2A3, ATP5ME, POLI, CDK5RAP3, CYC1, CRABP1, CMTM6, LRPPRC, ZNRF3, RAB11FIP1, STK16, YDJC, TMEM41A, PKHD1, YWHAE, KIF5B, RNF5, HNRNPA2B1, MTLN, SMARCD1, RPL28, SC5D, MRPL21, NUCLEOLIN, CFAP68, PLEKHB2, ERG28, RPAIN, MRPS23, SOCS2, CD99, SULT1C2, SFXN1, ABCD3, RABL2B, PDZK1, TMEM100, TIMP2, ZSCAN18, ATXN1, ABLIM1, SLC11A2, RMDN1, FRZB, BCAP31, XPNPEP3, YWHAZ, PA2G4, MYO9A, WBP2, EMCN, SOX9, COPZ1, REC8, POLD4, MT1X, FOXJ1, C12orf75, NDUFAF7, ALAD, MTREX, ELN, EPS8L2, EMC6, NDUFB4, BICC1, TUBB4B, HOMEZ, ARHGDIB, AFF3, DYNLT1, LAMA1, NEBL, WLS, CD320, CST3, ATP5MC3, ITM2B, TCTN1, IGF2, MYL12A, RAP1B, HERC4, SUCLG2, LDHB, CAMLG, RPL22, PDLIM7, PFN2, KIF21A, CSRP2, TFDP2, SFRP2, BRD8, MIDN, SMC4, PSMG3, AGGF1, SLC39A4, KRT18, AOPEP, JTB, LGALS2, RNPC3, CTSH, NAV2, RBM48, CALD1, SDR39U1, SLC25A38, LYPLA1, CHMP2B, DXO, LCMT1, RPSA, MT-ND4, LGR4, STAT1, RPP38, LUM, ARHGAP8, UBAP2, PPAN, TMEM38B, PTAR1, UQCR10, LTBP4, PCDH17, GLB1, EFNA1, OLA1, MOAP1, PSAT1, TSPO, USP53, MTFR1, TIMM44, RAB38, RRS1, NPEPPS, ATP6V1G1, ANKFY1, COMMD10, MRNIP, C19orf53, FIBIN, MPC2, SLC39A10, ACADVL, DDX10, DALRD3, PMF1, S1PR3, DTX3, FANCF, NREP, SMIM24, FBXL5, TMEM209, ATP6V0E2, EMX2, S100PBP, AP3S1, POLE3, RIDA, FDPS, CHD1L, HMGA2, CAPN6, DNAJC7, MST1, CD47, MRPL32, KLHL13, MT-ND6, NFIA, TPI1, NR2F2, NUP93, SNRNP35, NAT9, NET1, CPED1, LNPEP, ZNF385B, PHACTR2, SURF1, MTIF2, HMGCR, RTN3, TSPAN9, LRATD2, NUMB, UBXN7, OXCT1, OGN, TIMM13, PDLIM2, SYNE4, ILF3, CLDN19, TOB1, NFXL1, XRCC5, MIS12, KRT19, SESN2, RPGR, C15orf40, LRRIQ1, RTKN, TDG, PTTG1IP, COL6A2, CKB, CHMP1A, CENATAC, HEXA, TRMU, JOSD2, UBAC2, RPS7, NUDCD2, RHBDD2, METTL23, FARP1, ECHDC2, MIF, UBE2N, COA4, ACTG1, CYB5R1, TNC, SUMF1, TSPAN31, MRPS26, NIT1, TMEM204, PDHX, CD151, AP2A2, GLRX, PRXL2B, ACAD8, EPCAM, RDH11, DDX54, TOMM22, TMEM106C, RPL7, PNMA8A, EIF3L, LRP1, LRRC49, DCAF8, MACIR, BEX4, TMEM123, FAHD1, CHCHD3, NT5C3B, ANXA11, RCOR3, TUBA1A, GSS, COBLL1, ATP1A1, BRD7, CXADR, LSM10, CCND1, ACADM, UBR2, NME5, FBXO21, KATNB1, MAP3K20, MLF1, PNPLA8, SELENOM, NDUFV2, BRD3OS, UQCRC1, MCM7, GPX8, SLC25A4, COMMD3, RPLP0, TMEM258, TSPAN12, ING4, PTPRF, GATAD1, GGPS1, TSG101, ITGB1BP1, GEMIN6, GRN, TNS2, SLC4A2, CAMTA1, DSTN, DHX30, S100A10, MFAP4, DRC11, TTF1, GPANK1, JUP, DNALI1, APLP2, YBEY, NIPSNAP1, DUSP23, SLC25A5, HELZ, MDFI, CENPW, MAT2B, LDOC1, LIMA1, ABCA5, COX5A, VPS25, CPXM1, LZTFL1, MCAM, ACTR1B, AGA, EFHC1, ITGA2, PRDX6, MAL2, CCDC106, QTRT1, FAM234A, TMEM192, BPGM, SH3RF1, TRAP1, SCP2, AIMP2, INSIG1, ZNF124, NHLRC3, TTC5, ANKRD10, MRPL4, NDUFB2, MRPL19, CYREN, ZMPSTE24, SLC25A13, PLAC9, SWAP70, NONO, CAPN1, LAMB1, TAGLN, OARD1, HDGF, GET1, BBIP1, MSRB3, HLA-DMB, LGALS1, MLST8, ARL4A, ZNF875, POP5, KCNJ8, RBM27, SYS1, ATP2B1, EXTL2, QNG1, LIN7C, WDR91, TFAP2A, GOT1, CLDN4, ACOT13, SPEF2, SGMS1, SEL1L, ST7L, TFB1M, TUSC2, BRCC3, TIMCC, ORC4, STING1, MANBAL, N4BP2, PLXDC2, UBXN11, HNRNPR, FAM219B, RERG, GNAI2, DNAL4, NDUFB3, TBCK, TMEM52B, AGTRAP, PNP, TMED1, ABRACL, PIERCE1, CCPG1, CNDP2, EGFL7, FBLN5, SMIM19, KDM2B, PITHD1, RPS14, MRPS33, PJA1, CPVL, CCNL2, MSANTD4, MTX2, SLU7, HDHD3, MAP1LC3A, AP3M2, NFRKB, EID1, PUM1, HSDL2, PLAGL1, FTH1, CLU, JUNB, CALCRL, BUD23, PRR14, FAM169A, RTF1, SVIP, CHTF8, MGST2, TTC38, TRAF7, CBR4, SNX29, HNRNPC, EIF1B, MTURN, MRPL42, ITGA1, TCEAL9, PSEN1, JAM3, TRIB1, TMEM256, TUBB, EAPP, ZBTB48, HPS1, UCHL5, ME2, PTPA, MT-ND2, SUCLA2, UGCG, RASL11B, NHERF1, BACH1, IFT46, PNPT1, F2R, RBM47, TCF4, NDUFB5, SYAP1, ATP5PD, SPATC1L, HMGCL, AIF1L, ACSM3, MRPL54, G6PC3, MRPL18, KMT5C, PSMB8, RPP25L, XRCC6, SUPV3L1, ERLIN2, GPC3, GNG11, C1GALT1, RMND1, MAP3K13, PDGFRA, MLF2, DMKN, CLIC1, PUS3, EMP1, DYNLT2B, ASB9, PPP1R18, TIMM10B, ACO2, S100A13, SMUG1, RNF13, RRBP1, SUMF2, SGPL1, MGP, PEPD, ALX1, SF1, HINT1, HEY1, GTF2H3, NEDD9, TGFB1I1, ROBO2, KIF13B, VAV3, RNF180, FLI1, UCP2, FAM120AOS, EIPR1, PNKP, SNRPC, RPLP1, AUH, TAX1BP3, FAT4, PKP4, FAM107B, IMP3, CISD1, SLC38A1, LAMTOR5, MRPS30, OLFML1, SDSL, ZFHX3, RPL29, PTPN13, RHOC, KIF27, ERP29, AFG3L2, IFI16, BTBD7, GJB1, ZNF253, PCMTD1, PHPT1, KANK2, SPSB2, DNAJB1, CCDC28B, STMP1, YKT6, GOLGA4, HMGA1, LMAN1, EVA1A, ZNF664, COA6, IFT74, TCTN3, FGFR4, FBXO3, OSCP1, TSPAN14, ETHE1, SCUBE3, UBAP1, CFL1, RPL30, SLC39A1, NUDT14, RABL2A, NAP1L1, PACRGL, GTF3C2, PCCA, TEX264, GPX3, COG6, ZNF140, NUDT5, HOXB4, AIFM1, COL3A1, CHD2, TMEM67, SELENOF, KCNJ16, VEPH1, APRT, RPS3, NFIB, TTC8, FXYD6, RIOK3, NUPR1, RNFT1, GALNT7, ACVR1B, TSLIG1, CLDN5, RPL13A, CCDC150, PCNP, ACTA2, BLOC1S5, COPS7A, RND3, RBMS3, RUVBL2, SIPA1L1, GPAA1, UQCRC2, ABHD14A, TCAIM, VIL1, DSEL, LRP2, SNAPC3, FGD4, RSPH1, PLOD3, ELK3, CRYZ, RORA, SRSF1, CMC1, DSE, SLC44A3, ATP6V0A1, RASSF4, BRMS1, EIF2AK1, CHCHD7, LMO4, IWS1, NOLC1, RNF126, MET, DYNC1LI1, CNN3, ZNF626, SARNP, HEXIM1, ACAA1, HOXB6, LMO7, BIVM, STMN1, EAF2, H3-3B, FLNA, RSU1, TFG, PTN, AP1M2, UBLCP1, DLC1, HSPBP1, TMEM139, CUL5, MEX3A, PCDH18, MEST, SOAT1, DTD1, HSPA9, PAX8, APOO, MT-CO1, ERBB3, HSPA1A, RETREG3, CHMP4C, GK, DHCR7, TTC14, TCF21, POU3F3, PDS5B, HIBADH, DENND10, TSGA10, AIG1, DEDD2, PEA15, CA2, HMGN3, S100A11, PRRG4, MED11, SCAPER, CDK7, SEMA3D, MRPL23, TOMM20, HPN, PLSCR1, DYRK4, TRAPPC6A, TMEM68, SF3A1, CIAPIN1, MRS2, ERBB4, COMT, MYH10, LAMTOR3, RPRD1A, NUCKS1, MEF2C, SDF2L1, NRIP1, ORAI2, DYNC2LI1, FBXO9, ALDH3A2, GLS, UNC5B, TASP1, FZD3, COA5, RAB31, PGK1, DYNC2H1, PSMA4, JAGN1, LSAMP, SPHK2, BBS2, MRPS27, ZDHHC21, PLK2, ANAPC15, FHL2, OFD1, PDGFC, CCNG1, NRP1, ZFTRAF1, DDR2, CCDC146, TARDBP, B2M, MRPL28, MAGI1, PAPSS1, ETFB, SPTLC2, MZT2A, LIFR, PHGDH, CLCN5, FBXL15, DCTN4, KANK1, DYNC2I2, IER3IP1, S100A6, FAM162A, ISYNA1, PAAF1, VMA21, NOP16, SYTL2, ANKZF1, MPST, DUSP6, TFAM, SH3GLB1, EYA3, MRPS5, FKBP2, PPID, SORBS2, ANXA2, LYPLA2, ZNF667, PNKD, PNISR, PRR13, HOXA7, FKBP4, RPL10, CD164, MFSD1, TGIF2, HSD17B7, LRBA, MAP7, SMIM14, ATG10, COX20, SNRNP25, IFT57, CROT, HIKESHI, PPIG, CCBE1, GATM, RPP14, GAA, KCNJ15, KTN1, DCAF12, TSPAN6, CYB5D2, MGLL, LYPLAL1, COL21A1, BDH2, TMEM205, ALDH1B1, PTS, DZIP1, ARHGAP18, KLHDC9, KPNA2, SERPINF2, RPL24, TRUB1, DPM3, DCPH1, FAM114A1, HOXB2, THSD7A, TSFM, TIMP1, PDXDC1, LAPTM4B, UBXN6, RAB25, TGIF1, PDCD10, VIM, RPL21, VPS26A, DLST, SEPTIN11, LYSET, MT-ND3, CBX1, SKAP2, SCO2, DCN, DAZAP2, PLEKHA5, DYM, ECHS1, CHCHD5, FAR2, KYAT3, PLP2, APH1A, WDR12, DDX42, NUDT11, FHL1, EPB41L5, SCARB2, FNBP1L, MKRN1, WDR18, ATP6V1D, MAPK6, CCDC80, RXYLT1, HOXA9, VPS36, RPL5, AKAP12, KIAA1191, TAX1BP1, CNN2, ALDH6A1, EPHX2, MYEF2, LPCAT3, NDUFA5, CC2D1A, CRB3, GPALPP1, WDR11, POP7, ACP1, C6orf62, GSTM4, AGRN, AAMP, TADA3, LTA4H, CYB561, TMEM177, TCIM, NDFIP2, HCCS, TRMT1L, PDSS2, DDX1, NDUFA1, PREB, PLD2, PATZ1, LY6E, TMBIM6, PIGS, CTSB, COG2, NUP42, COX7C, HERPUD1, SCIN, HAGH, PTPN3, COASY, DNAAF9, DUSP3, HOGA1, ALDOA, ZNF439, MPC1, APEH, PLTP, RPS15, PRKAB1, FH, TRIM2, WDR19, PTRH1, EEF1A1, GARIN5A, SDCCAG8, HNRNPH2, PMP22, ATP5PF, UACA, IFT27, MED20, SHKBP1, TMX2, TXNDC12, UTP4, UQCC1, PPIE, ITM2A, ST13, SPATA13, SPINT1, GGCX, CDK20, C12orf57, ARL4C, PLEKHA1, CD248, TCEAL7, GDE1, INTS13, DPH2, ANXA6, SLC30A7, MCCC2, LYPD6B, HSPD1, THG1L, FABP5, EXOC6, USP3, CETN2, TMEM184C, ENO1, ANK3, BASP1, POLR2I, KRABD5, PKN2, RDH13, ADAMTS16, HARS1, GIPC1, IMPA2, PLS3, BCAP29, MED25, RTN4, DPEP1, SAT1, ARF3, DCXR, FSAF1, PTPRG, TMEM42, RAD50, HINT2, MTHFD1, MXD1, PYCR2, SNX5, KIF9, ORMDL1, FMN1, EBF1, CDC42EP1, CCNDBP1, ITGA6, APMAP, PPCS, TPM2, PODXL2, SESTD1, C1GALT1C1, TKFC, PIP4P1, BMP7, DCAF11, BKGD, CUTA, ATP5MK, LOXL2, CAPZA2, PBX1, SCO1, FBXL4, SLC25A26, PON2, PSENEN, CCDC85B, GLYR1, LGMN, PLA2G12A, EMC10, MRPL33, SINHCAF, SIAE, SIGIRR, ID3, RUVBL1, FAM171A1, FBLN1, YIPF6, NDRG1, RPL13, TRPM7, TRMT2A, LYRM4, AKAP17A, LCORL, VCF2, DSG2, TENT4B, RRP9, EIF3A, ESCO1, ZDHHC4, SERPINH1, SLC35A3, TATDN1, KGD4, OCIAD2, CDC37L1, SAE1, LAMA4, NDUFS3, PBDC1, SIM1, HDHD2, PPP2R1A, SNAI2, SLC2A11, CTTNBP2, LRIF1, CAVIN3, PCM1, MT-ATP6, MT1F, PSAP, NFAT5, METAP1, GGH, ALG13, QTRT2, CHLSN, PELI2, PRDX3, ARV1, KBTBD4, UQCR11, AK9, TNFRSF19, LHFPL6, CUTC, PPAT, PTGR1, NRAS, COL1A2, SDC2, NDUFS6, CHCHD1, HOPX, CIAO2A, SNRNP48, PDIA4, PRSS8, CLIC4, TCEA1, GRSF1, FUNDC1, LEPROTL1, FILIP1L, POLR3E, FIP1L1, SFT2D1, CFAP298, MRPS35, RPS9, MTCH2, UNG, NDUFS1, MAGED2, PDK2, DPH7, MFF, MRPS28, CDK5RAP1, GOLIM4, MAP3K1, DDT, OVOL1, CRISPLD1, TUBB6, PATJ, RALGPS2, TGFBI, HSBP1, PGAP2, TRPS1, PRKAR1B, AIF1, RFK, SOCS3, TMEM179B, AK3, CAMK2D, CDKN2AIP, RPL18A, PTOV1, CBR1, THAP4, CCT8, ACTB, C5orf63, CNPPD1, MT-CO2, DZIP1L, ZDHHC12, NDUFAF1, GFUS, MITD1, TBX3, BTG3, GALM, MAP3K8, NDUFB9, SEC61G, GLYATL1, MRPL12, LAP3, SPCS1, GTF2F1, KIAA0319L, KDELR2, MINPP1, RTRAF, TMEM176B, TMEM230, PPP6C, CTDSPL, KCNE4, MOK, GSN, POLR1C, FAM229B, EPB41L2, AGPAT1, DCDC2, CNKSR3, TM9SF2, EFNA4, MFN2, HSD17B12, CYSTM1, EBP, PLEKHF2, FHIP1B, AKAP9, IER2, ALG5, POLR2H, ATG5, IFI6, SENP2, CCDC28A, SDC4, CISD2, CHMP1B, PTPN11, TXLNG, HNRNPA3, ITGB8, CNBP, GON7, RUNX1T1, SEPTIN7, CTSC, ARHGEF28, LPAR6, FTL, RNF167, SPSB3, ADAMTS1, GSKIP, MPHOSPH8, FLRT3, SMIM30, CYYR1, CPD, TSTD1, GTF2IRD1, BCL7A, SDAD1, AP3B1, USP39, C1orf50, PSME1, ATP6AP2, ALDH9A1, VPS35, HDAC8, NAXE, AMIGO2, SPATA7, HYCC2, HPS4, STXBP3, RAMP2, PPIL4, TPMT, CENPS, MRI1, SSR2, EZR, TAGLN2, MNAT1, CCDC30, MGST3, ZBTB44, NARS1, FAM120A, N4BP2L1, SNX2, AUTS2, MTHFS, BCL2L1, FADS1, CCNB1IP1, PDE1A, ABHD11, TRIM33, RAN, MME, FBXO8, ACTR6, SHFL, FBXW9, ZEB1, BABAM2, PDGFA, CD9, SLC30A9, CEP170, ZFAND2B, PLXNB1, SCOC, RASSF7, COL12A1, SLC60A2, ATP6V1H, BEX2, CDKL2, PRKAA2, NPC2, BIRC2, MTR, GCC2, STMN3, ELF3, ATP5MC1, RAB3IP, CNTLN, LRRC1, S100A16, ANAPC16, HOXB8, PMVK, CAVIN1, PRMT5, CALU, ZNF738, CLDN12, TMEM134, TRIM24, CSNK1D, CCDC198, BCL2L13, ZNF511, SET, FBN1, CLDN7, CYCS, PFDN6, COX6C, GOT2, EEF1E1, AIMP1, PPFIBP1, PCTP, HLA-C, GRB14, FXYD2, KDF1, TMSB10, HES1, RPL15, GNL1, ARHGAP24, LYRM1, THOC6, VAMP3, DCAF7, PARD6B, ZFYVE21, ZFAND6, CAMK2N1, USH1C, ATP6AP1, AKR1A1, CCDC47, GRB7, SERINC2, C1orf210, PABPN1, COQ9, LCOR, PAWR, DDB1, CYBA, ATPAF2, MOXD1, XPA, CELF1, ETV1, STAU1, RPL27A, GRTP1, KLHL24, CDH11, METTL2A, ATG14, SEPTIN6, SUB1, CCDC186, HGD, FBN2, TMEM80, REPIN1, PPP1R16A, LDAF1, FN1, NUDT16, CD46, DNAAF4, MFHAS1, MRPS12, HOXC9, CA12, UBL5, DHTKD1, ARL3, PYURF, HSPE1, KAT5, DPY30, MAGEF1, DCUN1D4, TNFRSF1A, ITSN2, LDB2, PFKL, HERC1, ITGA4, GALNT11, TMEM254, PAK1, FOS, ADGRA2, CDKAL1, DHRS7B, DDIT3, CANX, GYPC, DPP4, GSTO2, CLDN6, SEC61B, MARVELD2, HINT3, SMARCA2, SLC25A11, FGGY, RERE, SLC3A1, NIT2, TRAPPC4, SMAD9, NPHP1, IQCK, TMEM33, ETV5, HIPK2, DLG1, TES, EFNB1, INKA1, MEIS2, TSEN2, AMT, AFDN, ASRGL1, SEC11C, ADAMTS9, UCHL3, IFT81, ACMSD, C17orf75, TMEM176A, ALKBH7, TLK1, IFT22, ZFP36L1, PEX11B, EDNRA, TPM4, TBPL1, SLC44A1, BGN, EEF1D, PACRG, UQCC6, DBI, POLD2, TMEM231, PIH1D1, GINM1, NDUFC1, DDR1, OSBPL9, PHLDB2, HPRT1, MAP1B, SRGAP1, IFT88, NACA, NEDD4L, SH3BGRL3, MOB3B, ECH1, MARCKSL1, CDS1, PKDCC, NAA35, VAMP8, WDR59, UGT2B7, NAALADL2, SELENOW, PLOD2, ZNF766, ZNF33A, LAPTM4A, AK2, ATP5IF1, CXXC5, GCA, IQCE, HOOK1, COX8A, EIF3F, FECH, ISLR, TOM1L1, ZC3HAV1, IGFBP7, BTG2, IGF1, ACAA2, FYRD1, APEX1, TDP2, RPS18, MID1, GPRC5C, ITGB1, SLC29A2, CYRIB, POP4, HOXD8, RABGGTB, BCAM, MTHFD2L, MOCS2, ORMDL2, KRT8, ENOSF1, TIMM8B, ZNF33B, WDR73, ZNF770, COX6A1, PICALM, TRIB2, ZNF195, SRSF5, C1orf54, SNTB1, LRRC61, DAAM1, PHF14, MPZL1, DNAJB11, CLN3, ZFAND2A, CTR9, RAB9A, TSPAN15, PRKAG2, NUDT16L1, VPS4B, DNPH1, SPTAN1, NFATC3, GTF2H5, SUCLG1, DLD, ADSS2, BRK1, RPL8, B9D1, ZNF354A, NCOA7, POC1B, SFXN4, TPD52, RBBP8, CDC42EP4, SETD4, RPAP3, PIP4P2, DFFA, MAPKAPK3, NFIC, TMEM14B, ARHGEF16, FZD1, SPAG16, NASP, SLC40A1, CDH16, GAN, LMBRD1, ANKRD11, SALL1, KLHDC10, FAM221A, IL11RA, CSTB, VRK3, BCAT2, VPS13C, SDHAF3, MT-CO3, COX19, LLGL2, SPATA33, MMP2, NDUFC2, FSTL1, IRF2BP2, MMUT, NDUFA7, MRPS9, MGME1, ZNF148, RPS5, ATP6V1A, SLC25A39, OLFML3, UQCRH, PAK4, TSNAX, TGOLN2, ANKRD26, CAAP1, TMEM170A, NCSTN, TMEM150A, PAPOLA, LARP7, METTL3, LGALS3BP, RHOT2, PRMT9, FAM227A, MORN2, NDUFA8, TUFM, SCRN2, ASPM, PGM1, ATF7IP2, FRAS1, SNRK, COQ4, BSG, CCDC88A, ENSA, ARL6IP4, RBPMS, HDAC1, CD81, TMEM107, RRAGB, AP1G2, APPL2, MRPS34, GABARAPL2, FAM241B, CPNE3, DHX40, CCSER1, PNPLA4, SYPL1, IGFBP5, ROR1, PDHA1, RPUSD3, TRIT1, GSTP1, CHID1, EFEMP2, TMEM50B, CAMKMT, TECR, CYS1, RPL11, HM13, MRPL3, TM7SF2, COMMD6, KCTD1, MYL6, SSR3, LRRC17, MSMO1, KLHL27, ID2, KIF12, GSDMD, GPM6B, TBC1D7, ZNF385D, TNFRSF12A, DPCD, NCOA2, SLC35F2, NIPSNAP2, STOML2, ABCD4, UCHL1, MT-ND4L, SH2B1, NTRK2, THAP2, COQ10B, CRYL1, SDHB, TRUB2, PDGFRB, RBBP5, ITM2C, DCAF6, AFTPH, CRELD1, TRIP6, FRA10AC1, ADK, ZNF268, EMC2, GUSB, LACTB2, OXLD1, MLLT11, CFAP36, SPARCL1, COL5A1, COA3, TMEM128, COL6A3, WDR43, ATP6V1F, PIGH, NUFIP2, ZNF827, CRCP, RPS26, PCOLCE, POLDIP2, WFDC2, RAI14, PRICKLE1, POGK, CLN5, GPR160, PLEKHH2, LDHA, RMDN3, C1orf122, GPBP1L1, SYNGR2, TMEM147, ARL6IP1, SMS, PPA2, ZNF254, NID2, EHD2, COMMD8, FKBP7, PIGP, LUZP1, RPS4X, CLPTM1, BLVRA, ZNF44, API5, RGP1, EPHA4, STARD10, ACTN1, TLN1, PPP1R9A, NTAN1, SELENOT, LRPAP1, CTSD, SBNO1, YPEL2, IP6K2, ERH, SMIM20, PLPBP, TJP2, FAT1, NELFA, AP5M1, C1R, KRR1, IL10RB, CXCL12, MYLK, IFRD2, APOM, ZPR1, WDSUB1, SREK1IP1, MAGT1, RICTOR, MRPL57, LBH, ATIC, COA1, ZC3HC1, WDR54, GPR108, MICU2, ERBB2, RPL23A, TUBA1B, CDIPT, SOD2, MTSS1, UGDH, SQLE, CHMP2A, CSRP1, TMTC3, NID1, RNH1, CDK1, EIF4A1, CPPED1, CSTF3, SLC37A4, ZNF620, MRPL13, TJAP1, GHITM, IFT43, INTU, SRP14, STX3, RGL3, ZBED11, H1-2, OGT, MSI2, KLHL20, PAFAH1B3, DNAJB9, CLDN3, ALG6, JPT2, FMC1, NSUN5, MCCC1, PCLAF, AGPAT2, SSPN, ARSD, NAPA, LURAP1L, CREB3L4, ATP5F1B, PIK3C2A, SEC23B, UNC50, HNRNPUL1, MYO6, PPIA, MEAK7, DAPK1, MT-ND1, DZIP3, PERP, CNPY2, INTS10, CLEC18A, GOLPH3L, PAX2, TM4SF1, SHMT1, NEU1, MAP9, THY1, ERP44, TIMM17B, DNAJC15, SH3YL1, TMEM37, MSRB1, PLAT, BNIP3, PARP1, TRPT1, GSTK1, ANKS1A, AKIRIN1, CIAO3, MRPS25, ETFRF1, IMMP2L, TCF25, CLEC18B, TBC1D1, AASDH, ACYP1, TCF12, AGL, CLINT1, FRMD4B, LIMCH1, AAGAB, SMIM15, ZNF12, DMAC1, METTL9, HMGCS1, CCDC51, CLK1, POSTN, CYB5A, OGFOD1, SECISBP2, IFITM3, AFMID, SLC33A1, IFI27L2, ODC1, NT5DC1, MIEN1, C12orf76, ATE1, ZBTB20, ALDH1A1, UBC, EMP3, AJUBA, MTIF3, GBE1, PRELID3B, NAA20, TLE1

Column: 13073_2019_615_MOESM5_ESM.xlsx-Cluster_11-Gene
Genes (257): LPAR1, SUCLG2, DKK3, H1-2, FRMD4B, MAF1, PIGS, EDNRB, CHKA, DLX2, OSBPL6, ATP6V0E2, C3orf38, MLLT10, MAPRE3, POMGNT2, ST3GAL6, CPSF4, TSC22D4, GAS7, COX20, CLU, ALDH18A1, BMF, RPS12, SF3B5, TENM3, LSM7, SERPINH1, S100B, SOD1, ZDHHC12, CCN1, CXCL12, NDRG3, TOM1L2, MAF, MYL9, AP4S1, MEIS3, LAMA4, CDO1, CD9, PARD6B, BEX1, STK17A, GSN, AGAP3, H2AZ2, PLAT, NID2, LMBRD1, SCP2, TTLL4, MID1IP1, DDIT4, NKAIN3, ACYP2, TDRP, RASL12, GYG2, GNB5, AOPEP, NRXN3, PGCKA1, CTNNAL1, MID1, MSX2, LRCH3, CAV2, FRMD3, RPL15, ITM2B, LYRM2, SARAF, CELSR2, PKM, ARID4A, HSPB1, TMEM231, PGAP3, MDK, SORBS2, PGPEP1, ARF3, LARP7, TTC1, SLC75A1, FGFBP3, SEMA6D, PRDM16, MEIS2, TMEM234, HP1BP3, CYTL1, PUF60, CETN3, CA14, MTHFD2L, ANXA2, TMEM94, TASOR2, PLP1, FLRT3, CHD7, ACAP1, AIF1L, SIPA1L2, RPL10, TNFRSF1A, TMSB4X, MIA, ATP5F1E, ZNF226, CFAP20, LGALS3BP, ZNF487, METTL2A, THBS3, USP53, GATC, YPEL1, B9D2, EMP2, CDH2, PGLS, SBDS, MXRA8, SPARC, PSAT1, RFK, ELOB, SAP18, SYNPO, ATP1A2, TTYH1, RFX4, STMN1, RNF130, PTGES2, LTBR, CEP68, SMIM20, SYT11, ABAT, SELENOW, PPP2CA, PLK2, NGFR, MFAP4, H1-0, RUNDC1, ERV3-1, SNCG, GLUL, GMEB2, GAP43, CD82, PCDH9, SOX2, SCRG1, ATL3, ZFP36L1, UBE2N, WRAP53, GASK1B, RIOK2, IGF2, SH2D3C, PIGX, ELAVL2, FIBIN, DAG1, ATP5MF, PMP22, TAGLN, CD99, ITSN1, RPS2, AP3S2, KARS1, VIM, RPL23, GRID2, ARHGAP18, PRMT2, SPHK1, ARL2BP, FSD1, ZNF580, RARRES2, BAD, NOG, PFN1, LAMB1, PDPN, ARPC1B, STK10, COL4A2, PRNP, RAB4A, DST, CHURC1, CADM4, KCTD12, FADS1, CRABP1, MRPS33, TKT, ZFAND2A, NDRG2, SFXN5, MAB21L1, UBL3, PLOD3, RXRG, DTNA, LRRC4, PHTF1, LAMA2, BLOC1S2, CDC123, CNN2, CHCHD7, MIDEAS, OSBPL10, TPM1, FTH1, PRRT3, CCNI, RPUSD3, NHERF1, MTFR1L, NGLY1, RHPN1, RGCC, RHOJ, SLC2A10, RASSF8, ITGA6, COL5A1, TLE4, SF3B1, WFIKKN1, IGFBP2, COL14A1, GPM6B, STIM1, CNP, MTIF3, FGF13, PREX1, MAP1LC3B, FAM227B, ANXA1, CCDC30, RAN

Column: 13073_2019_615_MOESM5_ESM.xlsx-Cluster_12-Gene
Genes (1253): IQGAP2, CEBPG, CCND3, BTBD10, UQCRQ, CPEB4, CCDC50, RASSF2, TM6SF1, NKTR, C1QC, S100A13, HIPK3, MYDGF, FNIP2, PTPRC, TACC3, SAP18, FYB1, LBH, ZNF710, NEK6, ALOX5AP, PYCARD, EFNB1, CIRBP, RO60, SRSF3, FGD2, HNRNPR, CHMP5, C12orf57, DDT, PPP1R15B, SLC16A3, MEF2A, CDK4, EFEMP2, GTF3A, C19orf53, RNF213, CD48, ABRACL, ATP5F1E, SNRNP25, NPEPPS, RPL5, CDH11, MTMR14, CTSA, ATP5MG, SCOC, COL5A2, ASAH1, CD44, MEF2C, RPL4, SLC39A7, MAF, PAK1IP1, ARHGAP29, GPBP1, GDE1, PRXL2A, GPSM3, TASL, PPP2R1A, NCF4, RGS19, PREX1, PLXDC2, FOLR2, RB1, TMEM98, COX14, UQCR10, MOB1A, TAGAP, PDCL, PDE1A, NPM1, TSHZ2, RASL11B, KLF4, RNF130, IFNGR1, UBC, TAPBP, MSRB3, SYK, SP110, ARHGEF1, CCDC66, HIGD2A, DIAPH1, CSF3R, CDV3, FKBP4, SCAMP2, TBC1D10C, RPL12, GPAT3, SRP14, CTSS, CGAS, SSRP1, SSR2, TACC1, NRP1, RTL8A, ARMCX2, HP1BP3, MBP, HMOX1, GMFG, LAMTOR1, RRAGC, SFT2D2, MYO1F, ZFP36, CLEC7A, UBXN2A, ITSN2, PCDH9, TMSB10, PBX1, CXCL12, PARVB, SRSF5, CDC50A, SLC9A9, ACAA1, ADA, ZFP36L2, RXRA, RBMX, CDO1, PIP4K2A, MTUS1, DOK1, ARHGAP9, SMAD1, SIRT7, NASP, ELL2, MAP3K8, IRF2BP2, TWF2, IRF8, RPL35A, MRPL54, MAGED2, IFI16, DPM2, RGS10, PCBP4, TTC3, ZNF32, C1QB, CTR9, CD9, PNN, SACM1L, MS4A4A, FOS, CLN8, GSTA4, ACTR2, COX5A, TKT, PSMB5, CD86, TPM3, WFDC2, CTSZ, GLRX2, HDAC2, PDIA4, HLA-B, CDC42EP3, MEIS2, COX8A, OTUD1, TNFAIP8, NFIB, UBA52, SRSF10, C11orf58, SKAP2, UCHL1, BLNK, HSPE1, CAPZA1, ARRB2, TBCC, MCOLN1, ARGLU1, LHFPL6, FHL1, EFNB2, SNX2, TCEAL4, VTI1B, TCEAL7, FAM229B, TPM2, IGF2BP2, NAP1L1, CYB5R3, CALR, CNOT4, ZC3HAV1, CYBA, TXNL1, SMARCB1, MOB3A, HCLS1, PLAU, EEF1A1, ILF2, TCEAL9, SERPINH1, EAF2, PLD4, SLCO2B1, RACK1, CTTN, MVP, AGTRAP, KCNE3, DOCK2, RABEP1, ARL3, SLC17A5, MTHFR, MICAL1, IGSF6, CX3CR1, HHEX, LIPA, ETHE1, MKNK1, CELF2, TSPAN3, QPRT, MT-CYB, TIA1, RNF125, HSP90B1, MAPK14, GLO1, CD63, RAB20, MYH10, ATXN7L3B, LUC7L3, BCL7A, PALLD, YES1, STK4, BIN2, DPY30, CORO1B, DCPS, ENTPD1, RARRES2, HNRNPM, PPDPF, GUSB, PFN2, RPS8, DPP7, MORF4L1, HNRNPA0, EEF2, LAIR1, LRRC17, TMEM123, COPS6, SNX18, ZNF503, DNAJA1, SMARCA4, LAT2, IRF5, PIK3CG, HERPUD1, EDEM2, APOBEC3C, SVBP, RETN, ST13, ANXA5, OLFML3, EIF1B, CD200, STK10, COL6A2, VSIR, QKI, PRDX2, ZNF124, SPCS3, FRZB, GPX1, DUSP10, MAFB, OSTC, SLC30A5, ADCY7, TMSB15A, CPVL, ZC2HC1A, PGM2, GATM, OTULINL, KLHDC3, IFNAR2, TPP1, HLA-DRA, CWC27, PAK2, FKBP15, SOX11, NREP, ENO1, SPN, REX1BD, SLC66A3, RHOF, FSCN1, MAPKAPK2, RILPL2, AP1S2, TMC6, CACNA2D3, CRIP2, LAPTM4A, TXN, USP15, CAVIN3, CHD9, RAB8B, SLC7A7, MT-ND4, WWP1, GPX8, RPL6, TUBA1A, TUBB2B, NUDT1, TSC22D1, YWHAQ, ADAM28, BTF3, S100B, IDI1, FAM120A, COX4I1, SNAI2, VASP, CLTC, SPRY1, NR4A1, PTPN7, IKZF1, MEX3A, ILF3, CSF1R, PSMC4, CSTPP1, PLEK, PKN1, COX5B, HLA-DRB5, PARVG, KDELR1, JMJD6, ARL16, AOAH, BMP4, RPL37A, UQCR11, COL4A1, TNFSF13B, MT-CO3, S100A4, SHISA3, ICAM1, PNISR, STK17B, NACA, DNPH1, GPRIN3, RAB31, TYROBP, ARFGEF1, MARCHF1, FES, FGD4, LILRB2, GPR34, MNDA, LUZP1, CARD16, TMEM204, MFSD1, EDNRA, LTBP1, PKN2, HNRNPDL, MORF4L2, GNB4, RPL15, APEX1, SQLE, NR2F2, ATP8B4, BEX2, DBI, TOMM7, RPL3, ERH, HSPH1, ME2, MYO1G, CBY1, MT-ATP6, BMP2K, ARPC1B, GPR183, IL11RA, SAMSN1, ITGAX, ARHGAP45, ISLR, HCST, EIF4A2, NOP10, VGLL4, HEXA, LTB, RASSF4, LDHB, RGS18, PPIF, CAMLG, ICAM3, TEAD3, NKG7, DDAH2, FCGR2A, SUMO1, RNASET2, DYNLT1, NIN, ARK2N, EMP1, TMSB4X, RPL7L1, GSTK1, ARRDC3, LGALS1, CNN3, CASP4, NDUFA5, SNX10, SAMHD1, CDC42SE2, BLVRA, PFKL, HAVCR2, SOD2, NONO, RAMP2, LGALS3, HEXB, MCUB, JTB, MEIS1, ZKSCAN1, IL16, OSTF1, SLC75A1, BDH2, RAC2, NUCLEOLIN, CETN2, RAB13, GLUD1, KTN1, MSR1, GPR65, ADAP2, PLEKHO2, PABPC1, P2RX4, NAAA, VCAN, PDAP1, FNBP1, ATP2A2, ZEB2, CALD1, EVL, CCNB1IP1, OGFRL1, CD163, RCN2, CD300A, YIPF3, ROBO1, MYL6B, ID2, HLA-C, MS4A7, SSNA1, CFAP36, ELN, NRROS, HOXC9, PEX2, ZRANB2, SDF2L1, HSF2, GPATCH8, FNBP4, PLAUR, SRGN, PLEKHA2, RPLP1, TFG, PGK1, AGR2, RCSD1, HNRNPA1, YTHDC1, MYH9, S100A8, GPX7, LPCAT2, TENT5A, TEAD2, MFAP4, RBBP4, CYBB, CEBPD, SIGLEC7, MBNL1, GRHPR, CCDC18, LYST, BID, GNA15, RAP2B, RAB32, NUP214, CCT4, MT-CO1, CAPG, NCKAP1L, GRN, SMARCD1, ELMO1, GLIPR1, LAMTOR2, SLC25A5, RPL24, DDX39A, NMI, THEMIS2, EZR, COPS5, PHPT1, CUTA, GRB2, TFPT, TSPO, FKBP10, B3GNT5, MATK, TCEA2, SDC2, LYN, LSP1, APBB1IP, IFT74, LCP2, NSRP1, RTL8C, DDX1, HACD4, MSMO1, SELENOH, RPS13, CCDC14, SNX8, PCBP1, RBM4, CKLF, MXD1, EMB, ACTG1, FTH1, UBE2E3, BMERB1, TFRC, RTCA, KDM5B, IP6K2, COL21A1, SLC12A9, EID1, ARHGAP4, ID3, GNAI2, UNC5B, HNMT, MMP2, OAZ1, RNASE6, RPS27, CD47, HLA-DRB1, UBE2F, TMBIM6, JAML, FGFR1, PPP1CA, DEF6, RPL13A, RNH1, ELP6, LUM, NR2F1, CAMK1, UPF3A, OCIAD1, VPS29, IPCEF1, MAGED1, CZIB, MT-CO2, CAP1, GIMAP1, DNAJB6, PTMS, STAB1, SMAD9, PTK2, RTRAF, DBN1, CD84, PRSS23, ESYT1, MPP1, BGN, CSK, ARHGAP30, IGFBP5, VMA21, ITM2C, GPBAR1, FCGRT, ALDOA, CFL1, SLA, TSPAN6, CLNS1A, CSTB, VIM, PRR4, SPTSSA, SLC25A19, PIK3CD, AP1B1, RAP1A, CNDP2, SYNGR2, PTMA, TPMT, CD52, RTF1, PMVK, HMGXB4, SERF2, NCOR1, FXYD5, SELENOT, GLS, ST3GAL6, GCA, MACROH2A2, M6PR, ID1, CEP57, EPB41L3, HPRT1, ENAH, MAGEH1, CCNI, CD33, BLVRB, ISYNA1, GABARAPL1, SP100, UBL3, SSBP2, RNASE1, LTBP4, EVI2B, WDR43, WIPF1, STARD7, TRMT112, ATG4C, CSF2RA, LEPROT, DUSP23, CD53, CALM1, PTPRE, PPT1, MFNG, ATP6V1F, COPS8, AKR1B1, PLA2G15, KCTD12, RNF214, REEP5, CCN1, CIRSR, CD28, COX17, CD4, DRAM2, ZNF385A, NAGA, DSTN, CPXM1, C1QA, ZNF267, AKNA, SDHB, PRDM1, PIK3AP1, FLNA, MYO9B, LYRM4, HPGDS, ARPC4, SFMBT2, COL3A1, COX16, ZNF738, PLAC8, SENP7, TCEAL8, HMGA2, FNBP1L, TLR4, HLA-E, FERMT3, GSN, DDIT4, HPS1, SKP1, FAT4, TNS2, IER2, COL4A2, PLCG2, RBFOX2, MFGE8, RUBCNL, CD1C, CBX1, PHACTR1, LYZ, GNS, LGMN, C3AR1, PPP1R18, UQCRB, EEF1B2, TMEM97, MYO5A, MS4A6A, RELT, HS2ST1, LPXN, SGK1, SEPTIN11, LAMTOR4, MLLT3, FNDC3A, TAF7, MORN2, TOR2A, HIPK1, S100A11, VPS13C, ABCG2, CYTH4, ZFTRAF1, RGS1, CST3, PEG10, ATP13A3, DYNC1I2, TNRC6C, CD302, SUSD3, ZNF217, PHB1, PLIN2, GPI, ABI1, PFN1, DDX21, RPL31, DTX3, HDAC9, C19orf38, CCDC8, PMP22, CORO1A, RPS6KA1, PDGFRA, SRA1, PSMB7, AUTS2, FAM107B, WAS, ITPR2, TUSC3, TESC, SELENOM, NDUFS5, B2M, PKIG, SERPING1, YARS1, STMN1, SRSF6, STOM, LIMCH1, EIF3F, FGL2, ZCCHC2, INPP5D, B4GALT1, PARP14, IL6ST, ARPC5, LY86, TCIRG1, TFDP1, NOPCHAP1, PLBD1, TLE1, FUS, ATP6V1C1, DIAPH2, NABP1, HOXA10, MAPK1, OXA1L, SPP1, NEU1, STXBP2, HOXC6, S100A9, MANBA, AIF1, FCER1G, RBP1, BHLHE40, DUSP22, TUT4, RHOG, C1orf54, SEMA6A, CEP15, CTSB, CRABP1, PTP4A2, ERG28, VAV1, SOD1, ATG3, WDFY2, PSAP, LY96, SLC43A3, ARID3A, SNX7, HBP1, S100A6, POLR2G, NFKBID, CCDC80, ATAT1, UCP2, POLE4, RUNX3, CAB39, CSTA, ANXA11, LSM3, RANBP2, TFDP2, TET2, BMS1, DGKZ, EIF3E, HCK, MEST, N4BP2L2, CD68, KDM6B, FSTL1, COX11, GIT2, EP300, SSR3, RBMS3, ALDH3B1, CNBP, NPC2, PRR13, ESD, PCNP, TPST2, CIBAR1, MCMBP, PRDX6, ARF4, CTBS, RBM47, SVIL, DCTN2, PCGF5, ITM2B, COL1A1, LRRK2, TGFBI, SPRED1, PCDH18, MPEG1, MGST2, TGFBR2, RAB34, BTG1, PRAM1, DOCK10, ELF1, CYTH2, IL6R, ADA2, PRAF2, PLP2, MLLT11, BEX3, FLRT3, ARHGAP18, NNAT, MANBAL, SULT1C4, ABI3, RAB11FIP1, MYL9, SFRP2, LSM1, STT3A, HOXC10, PHF11, ABI2, PCOLCE, CA2, DOK2, PSMB9, NIPSNAP3A, COL1A2, USP36, NFATC2, NPL, NCF2, ATP6V1B2, MYCBP2, PTPN6, ROBO2, CDC42BPA, OLR1, VAMP8, TMEM219, KLF6, PDRG1, DPP3, ARID5A, PRKCB, MAD1L1, MIF4GD, FKBP7, NAPRT, RPL7, TPD52L2, PHGDH, MT-ND1, COX7A2, ITGAM, AK1, ZDHHC12, SRSF11, SRRT, PSMA4, HOXA7, CLIC1, FXYD6, GOLM1, LRRFIP1, CFL2, CD74, TTF1, IL10, HNRNPH3, HMGXB3, COTL1, IL10RA, HLA-DMB, CDK2AP2, PFDN4, HSP90AB1, TGFB1I1, SLX9, EIF3M, HOXA5, CYB5R4, DGUOK, SEPTIN7, THRAP3, GLRX, MRPL23, PILRA, EVI2A, MTF2, MSN, OSBPL8, HSPA5, H1-0, ERP29, NID1, IGF2, CREG1, PARP1, NQO2, RPL36AL, RPS6KA4, TGFB1, PSMB8, MARCKSL1, RNF149, DBNL, SEPTIN6, C9orf85, SPARC, PCDH17, GLA, FBLN1, ATP5PB, ELOB, ATP1B3, RAB21, SOX4, RDX, TSPYL4, OCIAD2, FRMD4B, PAG1, PIK3C3, BET1, TMED5, IFT43, PHF14, FCHSD2, CMTM6, TJP1, PDIA6, TNFRSF1B, ATP5MC1, CFD, ACTB, PAFAH1B3, NINJ1, DAB2, YWHAE, PDLIM1, FMNL1, CRABP2, THRA, IQGAP1, ZNF428, LPAR6, PGRMC1, ADH5, PRMT1, HMGB1, USF2, SH3BP2, RSRC2, SH3KBP1, SH3BP1, DLGAP4, SCO2, SFT2D1, SCIMP, HOXA9, ACP1, LDB2, SAT1, TMEM263, LDOC1, PHYHD1, RBM39, YBX1, CADM1, PDGFRB, ARRDC1, PTPN2, OGG1, PSMA3, CALHM6, SMARCE1, LARP7, BTK, TMX1, KMT2E, DOCK8, SNRPD1, MAPKAPK3, RPS6KA3, ANAPC11, GSTO1, BEX4, CDC42SE1, ATRX, CDC42EP4, HMGA1, DDIT3, TRAF3IP3, MAP1B, NARF, PYGL, RPL22, RPL37, EHD4, TNFRSF14, IDH3A, CD36, CFDP1, MGAT4A, TCF7L1, SNRPD2, CYSLTR1, FCGR1A, UQCRH, PRELID3B, LAPTM5, C1GALT1, SH3BGRL3, ARHGDIB, FCN1, NIPSNAP1, UPP1, CYRIA, RAB29, CSRP2, APRT, RHOC, ANXA1, RPL34, P4HB, MRFAP1, TRIM38, ACTR3, CTSH, SPATS2, FZD1, TPM1, SUMO2, NUDT14, PTPRG, CD93, SH2B3, VSIG4, DDX17, LCP1, RPS2, H3-3B, TYMP, NLRP3, NR4A2, TAF1B, S100A16, USP32, LST1, IFI30, PDLIM7, CTSD, EDF1, TCF4, IFITM3, TUBB, SRP9, ADISSP, SERPINB1, FTL, RPL10A, PSMB1, METRNL, PNP, CCND1, LRRC25, MDFI, C1orf162, TNNI2, EBF1, LGALS9, MDK, CYRIB, PTDSS1, FABP5, CAST, RPL23A, MLKL, GSTM3, AP2S1, GAPDH, CNTRL, PTBP3, CD37, ARPC3, ARPC2, WASF1, UBB, CDC42EP1, ABHD3, ASPH, ITGB2, CASP1, CNPY3, NT5C3B
